Paper: PMC12782380
Source: Rummagene, which extracts columns of genes from supplementary tables. Genes are given as human symbols even where the study used another organism, and not in the table's order.

Column: pone.0340458.s001.docx-0-Gene_names
Genes (14): CDK8 CDK3 CDKN2A IFI27 CCNE1 CCND2 CDK9 CDK2 CDK6 CCND1 CDK4 HPRT1 CCNB1 CCNA2
